Paper: PMC8410015
Gene lists read by software from the paper's tables and supplementary files (Rummagene). Names were converted to human gene symbols, whatever the organism studied; row order is not kept.

Column: jciinsight-6-148652-s121.xlsx-Genes_module_1-Gene
Caption: Supplemental data set 2
Genes (255): BMP7 NR0B2 CPLX2 SAXO2 POPDC2 HAVCR1 LTBP1 TSPO2 NR2C2AP USP27X ANGPTL6 ALDH1A1 VSIG2 SLC25A21 TENM4 TTLL7 AQP1 DYNC2I1 EPHA7 SAMD13 TMEM64 TTC16 XCL1 PTDSS2 FOXH1 CTTNBP2 FGFRL1 PACSIN3 PBX4 LKAAEAR1 TEX9 NPR2 NLRP6 GNAZ BICD1 CNGB1 DZIP1 SMO ZBTB32 ARHGDIG AKAP12 ANGPT1 PARVB NEGR1 ALOX15 SLC45A3 ATP6V0D2 FBXO32 NIPAL4 MMRN1 UBD PTPN13 GRIN2D PDZK1IP1 PCGF2 NPAS4 ZNF250 PAPPA PRKN TNC CYP1A1 ARHGEF5 SPHK1 TAC1 TUBG2 GAR1 SUOX RUNX1T1 RUSC2 AQP3 TSPAN33 PLEKHG5 PKHD1L1 SLC4A1 CD19 CX3CL1 ANK1 TEX14 GP6 RARRES2 SLC24A5 PLEKHD1 IFI44 RTN1 CHST10 AXL SLC29A1 KRT222 APC2 RNF157 CDKL1 FZD9 MAPK8IP1 S1PR5 SNX31 GP5 FRMD7 LTBP3 PARM1 TARS3 TSPAN9 ZBED5 NMNAT3 KLK8 HSPA1A DRAXIN SCAMP5 MCIDAS ITGA2 ITGA10 TPM2 CD247 TAL1 SAMD14 UCP3 GDPD1 GTSF1 ARHGEF40 KCNA2 FAM228B PLA1A SGSM1 ZSWIM5 GDF11 ATP4A CAP2 LPIN1 CCDC152 ADGRG1 WHRN GDF3 ZDHHC14 BEX3 MTCL2 ADAM11 CNIH2 AKAP14 BBS7 RBM44 TMOD1 FGD1 APOA4 DYRK3 RHEBL1 GATA3 PLEKHH2 LONRF2 MICAL3 BGN C1QBP ITGB4 SPATA45 SOWAHA KLRC2 MFAP5 TBX19 RAB34 WTIP NR1I4 LRRTM2 SIT1 BBS1 SLC2A4 TMEM158 TSPAN8 CPE PLB1 GLMN TMEM121B RASGEF1C MAP1A LRIG1 EVPL PNLDC1 ITGA2B KCNA3 IGSF9 MAP3K19 PPM1L ZDHHC15 MPP2 DYSF KCNG2 NKX6-2 PIH1D2 GNB1L CD163L1 RCL1 RGS12 PCSK4 WDR86 NES RAG2 SNAI1 AKNAD1 CAVIN1 SLC1A4 NEB SYNGAP1 GZMA TBC1D30 CHAD TSPEAR SMIM1 BAG2 CLYBL RNF17 RHOBTB3 TJP1 NRXN1 IFT122 CACNG6 AARSD1 SPA17 KCTD14 KLF1 UBAC1 TUBB1 ARHGAP28 NOTCH3 IMMP2L CHRNE NMUR1 MMP14 CCNE1 PLA2G4B CD36 RRAGB SYT6 SLC22A3 MAP9 HMBS GYPA ZNF483 AUTS2 TSC22D1 IRF8 SNAI3 TMEM132E TNFSF11 DRC7 RUNDC3A CPNE7 SPRY4 TFR2 CITED4 OOSP2 CHIC1 CERKL LGR5 FGF11 HPN ERFE LRRC32 MYPN

Column: jciinsight-6-148652-s120.xlsx-DEGs-_humans-Gene_ID; jciinsight-6-148652-s124.xlsx-Homo_Sapiens-uniprot-Ensembl_ID
Caption: Supplemental data set 1
Genes (73): ATF5 MAFB CDC42EP2 RTN4 RPL3 IL6ST PGGHG CD244 ITGA7 MAD1L1 SLC43A3 SNTB1 ADORA2A GPX3 DDX60 ADGRB1 REV3L UBTF LPAR6 TNFAIP8 SMARCAL1 LRRC70 SMAD5 AMPD2 PRNP TNIK VWA5A ISG15 RHOU ITGB1 HAUS4 LOC400499 CD177 BICRA TBC1D9B ADARB2 PTGER2 IRAG1 UBTD2 PER1 IFT56 JAKMIP2 RGCC BTN3A2 NUP62 CPNE1 DPY19L3 OTOF PKM DGKA CORO2A APOBEC3C FOSB PTBP1 MPEG1 SGTB SLAMF7 IFI44 OSBPL9 MYO10 SLC39A8 EVL ZNF875 ANKRD28 GPR137B SSR1 RIN2 IL4I1 PLIN2 MCTP1 HBA2 MBTPS1 TNFRSF1A

Column: jciinsight-6-148652-s120.xlsx-DEGs-_humans-Gene_Name
Caption: Supplemental data set 1
Genes (79): SLC43A3 SLAMF7 RHOU SMARCAL1 MAD1L1 PGGHG PTGER2 IFI44 REV3L LPAR6 PRNP UBTF CD244 HLA-DRA ADGRB1 VWA5A UBTD2 DDX60 MAFB ATF5 SMAD5 CPNE1 MYO10 TRIM26 FOSB IL4I1 APOBEC3C SGTB ISG15 HLA-A PBX2 ADARB2 SSR1 SLC39A8 ITGB1 MBTPS1 NUP62 ADORA2A PLIN2 PTBP1 CD177 EVL RIN2 JAKMIP2 MPEG1 BICRA CORO2A HLA-C RTN4 ZNF875 GPX3 OSBPL9 SNTB1 RPL3 LRRC70 MCTP1 CDC42EP2 IL6ST OTOF PKM ITGA7 AMPD2 TNFRSF1A DGKA RGCC HAUS4 IRAG1 HBA2 PRRC2A PER1 GPR137B BTN3A2 TNIK TNFAIP8 GSTT1 TBC1D9B DPY19L3 IFT56 ANKRD28
